Gene lists read by software from the paper's tables and supplementary files (Rummagene). Names were converted to human gene symbols, whatever the organism studied; row order is not kept.

Genes (2412): LSS, LIN54, VAPA, RAB7A, PRC1, SPC24, CORO7, NT5C2, CDC23, BZW1, EMG1, DAPP1, TIA1, PCNT, PHF10, TLN1, GPATCH11, ZNF516, PSMD10, MEF2A, TAF5L, TUBB4B, CHORDC1, PLEKHA1, CHMP4B, KPNA1, RBM19, HSF2, ACSBG2, MSH6, SOD1, MED30, NSRP1, WDR26, PPP1R21, PHF3, USF1, PHIP, PSMA5, SNRPB, RTCA, MBNL1, RPS6KA3, MCM6, PSMC1, INTS11, EIF4A2, KANSL1, SF3A1, TUBGCP2, ZNF384, NSMAF, SNRPF, MOB1A, CSNK1E, CTR9, TPX2, ANAPC4, PDCD6, IPO11, BRF1, USP34, PMS2, DST, SMARCD1, POT1, PDPK1, MED25, WDR77, SERBP1, PSMB2, PHB2, PIAS2, USP10, ATG3, INTS8, PINX1, NANS, CBX3, CDC27, ERC2, FBXO3, KNSTRN, HNRNPUL2, FAF2, DDX39B, ANP32E, PSMD3, ZNF148, MYD88, EEF1D, ACSL3, TBCB, CKAP5, SMNDC1, MSN, NUP62, SMG6, SRSF2, PSMD13, ACTN4, ASMTL, AHCY, CKS1B, MIDEAS, DHX38, RBM6, ARHGAP45, FANCA, SUGT1, NCOR1, PRPF6, DIDO1, RASAL3, ACACA, POLR3D, NOP58, LUZP1, ERCC6L, SAP30BP, LEMD3, CCDC25, MYH10, RAD54L, CBX8, PDCD4, TUBB, NDC1, SETD6, KRR1, IPO9, VPS4A, VIRMA, UBN2, TBL1X, SETD2, PPP4R3B, MAK16, SEC31B, PAAF1, TTLL12, TOPBP1, NFRKB, MATR3, PAFAH1B1, RPL7, HNRNPDL, CTH, FXR1, TWF2, NCOA7, NEUROD2, HSPA4L, MIA2, EIF3L, RPL15, CDK13, WDR33, UTP4, ARPC4, AAAS, SSU72, HDAC3, NOC4L, ARID3A, THOC1, CLASP2, FANCD2, STRAP, RRP1B, ZC3H7A, LARP4B, RBBP4, TBC1D15, IDH2, GPATCH8, ALDOC, DNAJC7, DCAF5, USP15, SUGP1, TMPO, DBNL, RPL5, KDM3B, HSPA8, CCT3, KATNA1, CDC37, SRP72, SMC1A, NRDE2, CCNB1, EDC3, NF1, CDCA2, AARSD1, RANBP10, ADSS2, SALL4, SON, SRPRA, GLO1, RPL32, ANP32A, BICD2, IARS1, CORO1C, TOP2B, RECQL4, NDC80, SGF29, PDCD5, ELAVL1, CARD11, MPP1, SLX4, ENGASE, KDM4B, BRD4, DTYMK, TICRR, MAP2K3, MYC, TAF2, RPP30, UTP14A, USP33, GOT1, PPM1B, ESPL1, MOB3A, MTA3, CGGBP1, YARS1, PPID, OTUD6B, RANBP1, NIP7, TTC14, INTS10, LMNA, COPS4, PPP2R2A, ITGB2, GTF3C4, RTF2, GSTO2, TRMT2A, MPHOSPH6, CUL5, CACYBP, KATNB1, CENPK, BPTF, NUP214, EIF5B, CCAR1, PTPN2, ALYREF, AGL, SAFB, LPXN, ICE1, HAUS6, LANCL1, KIF4B, MAU2, NOL11, UBR1, GTF2H2, RNASEH1, WDHD1, YBX1, MTMR14, PRKCB, CENATAC, NUP85, CEP55, RANGAP1, EXOSC3, IKZF3, SRSF3, ORC4, CENPV, EIF5A, CHD1L, VTA1, MTDH, NUBP1, WDR75, WBP11, BRCC3, TIAL1, RFTN1, TUBA1B, GANC, BYSL, RAD17, PLAA, RAB21, SURF2, UBR7, TSEN54, RCOR1, GTF3C1, PALD1, GCLC, MIF, THOC7, ACTA1, CNOT6, FLAD1, POLR2H, RBMXL3, SUMO1, CEP76, SNRPC, ATXN3, NAMPT, FBXO11, RSRP1, RPUSD2, SP1, LUC7L, CPSF7, CENPE, KHDRBS1, CIZ1, MMS22L, MED27, TP53BP1, CENPQ, NFKB1, UBE2V1, BMS1, ASH2L, STAT1, CTNNBL1, ATAD2, MED13L, KPNA3, NMD3, DRG1, BIRC6, SRRM1, TEX10, NOC2L, EIF3F, SF3B6, RAD54B, CAPG, MRTO4, CCT5, KDM5A, METAP2, MELK, ADD3, ANKLE2, POLD3, EPRS1, SCCPDH, UAP1L1, TAF4, INTS7, PGAM1, WDR18, LDHB, NCBP1, MAPT, HIP1R, RSL1D1, HERC4, PNN, PPIG, VPS35, DCAF15, SUN1, POLR2A, ROCK1, PGM2L1, CCDC174, PRRC2B, PPAN, GAR1, STRBP, USO1, NCOR2, KIF11, CORO1B, GIPC1, HGH1, PPP2CA, EIF3M, GDI1, MIS18A, BUD13, MRE11, MED24, NUCLEOLIN, USP28, METTL16, HUS1, ANKRD11, BRIX1, TRIM41, PPP6R3, POLA1, SRSF10, CMSS1, GTF2F2, CDK7, ERH, WBP4, USP4, TAF6L, RPL9, ERP44, NCAPD3, KIF2A, POLL, EXOSC7, BROX, ORC5, ZNF638, NCBP3, CDK1, MAGOH, FANCI, EIF4G3, MED17, UBE3C, UBA52, POU2AF1, HEXIM1, UBE2I, HNRNPLL, YWHAG, UBXN7, ARID1A, TBCD, EXOSC2, GMIP, ELOC, NSD3, MED19, RSRC2, PAX5, DCAF1, UFSP2, FOXP1, STT3B, LRWD1, MPI, SCFD1, PSMC6, RRN3, RBM8A, AURKB, ARHGAP11B, UBR4, TACC3, POLR1A, RBM4, AHSA1, RAC2, RPS6, CCNA2, KAT7, BAZ1A, PNRC1, LBR, G3BP1, INTS1, DCAF8, URB2, ARID2, SART3, ACAT2, AACS, UBE2J1, FRA10AC1, PIN4, RSF1, SSR1, MCTS1, EPC1, RBM34, STK4, PHF20L1, KYAT3, ITPR2, PFKFB2, FLOT1, WRNIP1, CIAPIN1, PDXDC1, AEBP2, NOP14, AKAP8, GLG1, ZNF326, KANSL3, AKAP8L, OXSR1, HP1BP3, RBM33, TXN, UNC45A, SPTAN1, FARSB, PRPF8, SEC22B, UBE3A, PKLR, RBM26, RBM14, ORC2, DDX47, SEPTIN11, TBL1XR1, GPATCH4, PABPN1, SURF6, HNRNPA1, EIF3G, R3HDM2, SND1, CMPK1, ATAD2B, YJU2, DYNC1LI1, RAVER2, CAND1, TLK2, KARS1, ADRM1, EED, ATRX, LEMD2, PPIF, RASSF2, CBFB, MBD4, YWHAQ, PLK1, DBR1, EIF5A2, PMM2, TAF5, WDR1, NSDHL, NPLOC4, RAD51, SLC27A4, TOP2A, ELMO1, AK6, PGP, SNX27, ZNF277, NUDC, CPNE1, FUS, EIF4H, DDB1, BCLAF3, CDC25A, NFKB2, OLA1, GPSM1, METTL3, PRPF19, MIOS, GTF2H1, MCMBP, EIF3A, TRPS1, SAP30, TTF2, YWHAE, NELFA, ACTG1, COG4, UHRF2, PRUNE1, DNPEP, COPS2, TEX30, UBFD1, UBN1, SNRPD3, PRKD3, HNRNPUL1, PHAX, PPIL2, TP73, EPC2, TRRAP, POGZ, NCOA2, USP36, RPL22, FKBP1A, AKR1E2, LARP7, CDK5, RPS3, RPF1, RPL35, KDM4A, DHFR, NPEPPS, RPS11, HMGA1, BCOR, PPIL1, RBM45, MED20, ZC3HC1, RPS8, SDHA, PDS5A, CTDP1, GPS1, CUL4B, NUP210, AAMP, RRP12, PMS1, RNH1, SHCBP1, KIF18B, SH3KBP1, CENPH, RPS2, HSD17B12, XRN2, EPS15, AP3M1, NCAPD2, METTL13, PIK3CG, PPIH, DDX27, MLLT10, CAND2, ERCC6L2, CARS1, ERCC4, DNMT1, ESYT1, HDLBP, HADHA, SBNO1, DDX21, DCPS, INTS3, THRAP3, ZNF451, NUP93, GMPS, PYCR1, UCHL3, DNM1L, EXOC4, ZNF592, NSFL1C, CEP170, ATF2, SIN3A, WDR70, PSMD6, SMPD4, NAPA, XRCC6, ACLY, WDR12, MTREX, PFN2, GLOD4, LRPPRC, RAD18, HIVEP2, RNPC3, STXBP3, CTC1, RNPS1, TBL3, POLR1E, ATAD5, BCL9L, ARHGDIA, COPS5, RPL35A, DDX52, INPP5D, COG6, RNASEH2B, UBA1, WDR4, HDAC2, EXOSC1, ACOT7, RANBP3, STAU1, COPB2, DDX10, PRMT7, TCF12, ARIH1, CYB5B, EZR, AKAP9, CUX1, ASNS, TAF6, ARHGDIB, BRCA1, TFRC, NOM1, TXNDC9, SASS6, MCM5, KDM2A, VPS45, POLR2C, NUP98, EIF2B3, CHTF18, DDX18, FHOD1, HNRNPA3, FAM76B, CSNK1D, SGO1, ADD1, RAB2A, ZBTB17, NOLC1, BUD31, HNRNPL, NHEJ1, SUV39H2, SEC24C, RIOX1, RPS3A, CRLF3, DPF2, DNAJC10, INTS9, H2AX, USP47, RAB10, ZNF106, INTS14, PDCD6IP, SMC5, KDM7A, NUP205, SAP18, DDX23, HECTD1, GTPBP4, ARID4B, ATP6V1D, BCL7B, DNAJA1, RACK1, GALE, RNF25, EP300, EIF4E, BMI1, CYFIP2, DDX46, POLR1B, NCKAP1L, MMS19, GAPDHS, PYGB, ACO2, ZBTB11, CLP1, WDR36, MAPRE1, CLTCL1, NOP53, DDOST, QRICH1, CHEK1, PPP6C, ATP2A2, POC1A, ZMYND11, SMARCAL1, NUP50, FARSA, PAK1IP1, CRNKL1, BRIP1, DDX11, CENPO, PSMA4, NOL7, NVL, PRPF38A, WDFY4, NMT1, ELOA, PCID2, PCNP, DCTN2, PSPH, RPS15A, ARFGAP2, NUSAP1, XYLB, UBE2L3, SARNP, SNRPE, TRA2A, PSMD12, GIT2, POLDIP3, RB1, ITGB1, DCUN1D1, SNRPD2, TSEN2, GLE1, KDM6A, SS18, IRAK2, CTNND1, TGS1, INTS13, RTEL1, ERCC6, SETDB1, MED14, NONO, RPL6, PDIA4, POLR3A, TPMT, DSCC1, CNDP2, STAT3, PPIL4, ECT2, NOP2, UBE4B, TNPO1, SYNCRIP, PPP2R5E, RPL11, ZNF407, COG1, CDCA8, RPS16, ACTR1A, RPP38, ZRANB3, SPOUT1, LYPLA2, CSNK2B, FBL, GLMN, MGAT2, POU2F1, ZNF598, EIF2A, DTWD1, ETS1, MED23, COG5, PCGF6, ABCF2, ABCF3, RNF8, AHCTF1, CASP8AP2, SRP68, PSMD9, XPO4, EIF4G1, SF3B3, BCAS2, PSMC2, PPP1CC, TENT4B, PPM1G, ARIH2, PRPS1L1, PPP1R8, PRRC2C, PES1, RPL27, HNRNPA2B1, RBM10, ELP1, NEIL1, MAP2K7, ILF2, NCOA6, PSMD5, DNAJC2, NAE1, AEN, PRMT9, MTA1, MAP7D3, DARS1, RPS27, POLR2B, GSTM3, FIP1L1, DROSHA, CLSPN, JMJD1C, RRS1, FIGNL1, PRIM2, TSN, LMAN1L, ATIC, ANAPC7, NUP58, NUP42, PPP2R5A, HDAC9, H1-6, CCNL1, PSMA6, PLEKHA2, PPP1R12A, SIN3B, EIF4B, FLI1, CCT7, NAPG, GABPA, CCNB3, ACAP2, THOC3, CWC15, KMT2C, DDX5, GTF3C5, NUP37, API5, ZNF830, SMARCA5, AIMP1, NOL6, KIN, CAPZB, CLIP1, AIP, PSMD4, C3, LRRK2, CASP8, GFPT1, ARHGEF6, ARID4A, THOC2, CRK, CAPRIN1, LARS1, KNTC1, EIF3D, ATG5, PRDX4, SF3A3, OGT, GPALPP1, NCAPH2, ZBTB21, TRNT1, ADNP, NUP35, PPP1R7, DDX55, ASXL2, TRAPPC3, PSMD7, PSMF1, POLR3B, IPO8, BOP1, THUMPD1, PSMC3, MECP2, RAD50, H1-10, RPS19BP1, TPRKB, SCYL3, RPL10, SKIC8, GTF2E1, KDM2B, LUC7L3, ESCO1, PATL1, CISD2, ZGPAT, PRKDC, MIB1, STAG1, PAPSS1, EBNA1BP2, ZNF512B, NHP2, RSL24D1, INCENP, MIB2, PKN2, KIF18A, NIFK, APTX, SMAD2, IDI2, WAPL, RAP1GDS1, METAP1, GOLGA2, UROD, RBPJ, DUS1L, TCERG1, ZMAT2, DEPDC1, SCAF4, NSF, NUP107, PSMA2, ZCCHC8, NGLY1, CCNH, MIA3, MVK, POP4, RPS12, DDX49, NUP153, RAB1B, TDP1, TOE1, BRD2, RTF1, GSPT2, NUP54, EIF6, IQGAP3, RBM12B, PBK, KDM1A, AFF4, RBBP5, PRKAA1, FBXO22, ERCC3, SPAG5, NASP, ENO1, MCM3, DCPH1, MFAP1, GTF3C3, POLE3, CDK10, LENG8, NELFE, CARNMT1, PUF60, HNRNPU, SNIP1, SEC24A, P4HB, FBXW11, COPS7A, RFC5, HIRA, ZFC3H1, RRP36, PARG, KCNAB2, IGF2BP3, PPIB, PSMA1, UBE2M, CDK11B, EXOSC8, DCAF13, FAM120C, DOCK8, MAD1L1, ZC3H11B, GNE, HSPA5, BRPF1, PIBF1, ACAP1, PUS10, ZCCHC7, HTATSF1, PTGES3, NAF1, TSLIG3B, RPS20, EIF3C, U2SURP, PA2G4, DHX35, ZFR2, EIF3I, IDH1, SPTY2D1, CHD1, RBBP7, PRPF39, CELF1, EHD3, IK, DEF6, USP19, STUB1, E2F4, FTSJ3, RPS6KA5, SNRPA1, SPC25, DDX6, SUPT3H, DNAJC8, EIF4G2, KPNA6, METTL14, MCM3AP, MAX, PUM3, PHRF1, CHD3, CENPC, UTP6, CAMK2D, YJU2B, COG7, PHF23, MORC1, INTS4, CENPT, RECQL5, PLRG1, BCLAF1, RSRC1, SNRPB2, GSR, MDN1, DOHH, ZC3H18, RERE, ACIN1, SLK, CDK5RAP2, TOP1, RUNX1, IGBP1, IDH3A, MRI1, U2AF1, BLNK, GMFB, IMPA1, NKRF, TAF7, CASP2, HNRNPAB, NUB1, PCMT1, PAXBP1, COIL, UFL1, POLR3F, CENPI, BAP1, DNM2, SRPRB, CYRIB, CDC7, XPOT, IPO13, MAN2A1, PPA1, NFAT5, BLM, L3MBTL2, UTP18, ADA, RAB18, PRPF3, PPP4R2, IREB2, RPA2, PDIA6, PGLS, BABAM2, CEP135, PRP4K, HMGN1, HMG20A, ARF1, RBM22, IRF5, FUBP1, NCBP2, SCAF11, NUDT16L1, EEA1, UBA2, UAP1, THOC5, XPO5, ZNF207, DNAAF5, RBM12, SAP130, PWWP2A, MSH3, MSH2, CHAF1B, SORD, COG3, PUS1, ATXN10, DFFA, VPS4B, RBFOX2, VAC14, PNO1, PCYT1A, CRKL, ADH4, RBM15B, SEC23IP, CHFR, PDLIM7, DHX40, DYNC1H1, PAK2, HNRNPR, KMT2D, BRD9, INTS2, ZW10, KIF20B, ZRANB2, ELAC2, COPB1, ZEB1, SNU13, EIF3E, RBL1, NUP160, GNAI2, POP5, TARS1, MTF2, CHD7, SRSF4, SEPTIN9, AKR1A1, CCDC47, ANKRD44, RPS27A, AQR, CUL3, MGMT, RPF2, CCT6A, COG2, NOL8, EIF1AX, ZBTB44, CEP112, MGA, UMPS, RPL7L1, FKBP3, SRSF5, PABPC1, RBM23, FKBP4, RIF1, UNG, TTK, SNX1, FOXK1, EYA3, UTP20, SRSF11, DHX30, STXBP1, SMC2, UBA3, RUVBL1, CCDC12, ZC3H13, PHF5A, ACTR8, YWHAB, GTF2E2, CHD4, LUC7L2, STAU2, HSP90AA1, POLE, UCHL5, CDV3, ETFA, GRK2, WDR89, TAF8, MEMO1, NUP133, UBE2O, DNAJB6, HNRNPD, FOXK2, PSMA7, MED15, SUPT7L, EEF1A1, UFC1, ARCN1, SUPT6H, HMGB1, ANLN, FUBP3, OTUB1, SMS, TLK1, SRPK2, SH3BGRL, PIN1, RECQL, MAP4, PRPF18, NMNAT1, CWF19L2, PAFAH1B2, ATRIP, NUP43, TET2, RACGAP1, FAM76A, ATF7IP, HAUS3, CEP57, NUP155, MYBBP1A, SPTBN1, ESD, APLF, PSME3, REXO5, RPS23, CBR3, ILF3, NRDC, EXOSC9, TPR, PARP1, RPL24, WDR90, NCAPG2, ZBTB10, CSNK1A1, COPA, STAT5A, INO80, MACF1, UBAP2L, NCOA1, TFCP2, NUP188, RAB8B, ELMO2, UHRF1, DOK3, GOLGA3, CPNE3, STAT4, LYAR, ADK, HASPIN, TTC27, DIS3, RPL13, WAC, GIGYF2, PPP2R5D, SEC23A, RPL30, POC5, SIRT6, MEPCE, PHF20, MTPN, CDKN2AIP, TADA3, RPL21, POLR3C, RRM2, ANXA6, TKTL1, RAD23A, MPHOSPH10, HEATR1, MCPH1, DDX3X, TRMT1L, PPP4R3A, TFAP4, TOMM34, LDB1, DDX41, EFTUD2, ESS2, CBX4, DTX2, CEP250, THOP1, FDPS, SENP6, CENPN, TERF2IP, ASB3, RSU1, LSM6, BRD7, SET, RPS4X, LPCAT2, CDK12, IFRD1, RCL1, PRDX1, WDR48, CCDC86, RFX3, UBE2Q1, BARD1, CLK4, TERF1, UBR5, GTPBP1, ACBD3, QSER1, AP1G1, RAN, SCD, NOC3L, INTS5, AGFG1, RAB11A, SEH1L, RPAP3, ZBTB38, RAB5B, SYK, RANBP2, ZNF276, GRAPL, CMTR1, NPM3, DHX37, NOL10, UBE2S, FASN, ILKAP, TRA2B, CLK2, NAT10, ETF1, GEMIN5, PRKD1, RMP64, UGDH, RIOX2, STRIP1, NELFB, DUS3L, HYOU1, HMG20B, PPIA, SMAP2, VPS72, DDX31, PHF2, PRPF40A, FDFT1, SRM, SCAF8, KNOP1, CDC20, RAD54L2, RBM15, HMGCR, CEP131, CYLD, PTPRE, MCM2, ZMIZ1, NUP88, PTBP1, SIVA1, PSME3IP1, YY2, RESF1, PGRMC2, PPHLN1, ENOX2, CSDE1, DONSON, TRIM28, CCNK, DOCK2, USP5, YEATS4, GOLGB1, RPL18A, CAPZA2, WDR43, ZC3H8, TDP2, PTBP2, TXNL1, RPS7, SCFD2, SMC3, TRIR, CASP3, HEATR3, TOP1MT, TASOR2, ACTL6A, DHX8, PPAT, RLF, RNF113B, RAVER1, RFC1, SDCBP, ACOT8, GTSE1, SQLE, HAUS8, ARB2A, DOK1, EDF1, PRPF4, SEC14L1, SNRNP200, PRCC, LIG1, TCEA1, TIGAR, CEP63, NAP1L4, RBM7, ATP13A1, SEC31A, NR2C1, LAS1L, MEF2D, HCLS1, MIER1, PUS3, ARGLU1, DPH6, PIK3R4, RANBP6, PSMD1, PAICS, DLG3, PCF11, PPP1CB, CLASP1, YTHDF3, CIT, ANAPC2, SMARCC1, TMEM209, URB1, DDB2, TADA1, RPLP0, DCTN1, RPL8, PRDM2, TBCC, SLTM, OIP5, TRMT5, EIPR1, MAP2K2, TUBGCP3, ELF2, CHD8, USP1, INPP5B, TTF1, RDX, TRIM33, RNGTT, SMARCAD1, GLYR1, MTAP, SUMO3, DGCR8, TARDBP, DAZAP1, DUSP11, RFC3, ARPC1B, MPHOSPH8, CREBBP, SPAST, AP2B1, REXO4, EXO1, DHCR24, RRP8, EEFSEC, LRPAP1, CTDSPL2, CENPF, SAAL1, GSE1, BPNT1, CCDC59, RPL14, HDAC1, UBLCP1, CSTF1, RPL7A, ABRAXAS1, HSP90B1, WDR3, FEN1, DCP1A, RSBN1L, ASPM, NCDN, CCT8, QTRT2, POLR1C, KTN1, NPEPL1, HM13, CCNT1, CUL2, ATP6V1B2, VPS29, USP14, SIRT7, CKAP2, LSM4, WDR74, PARK7, SKP1, MAT2A, DLGAP5, ZBTB7A, GAPDH, XPO6, RPRD1B, TRERF1, HMCES, PREP, RTCB, NET1, ZZZ3, HAT1, ZCCHC10, LDHA, HELLS, GOLGA4, CDKAL1, PPP2R5C, HSP90AB1, CAB39, H2AZ1, PPP5C, SACM1L, SMU1, GBE1, KPNA2, RRM1, SF3A2, CBX1, ESF1, NWD1, CSK, ECPAS, SP3, NAP1L1, DDX1, ACTB, CCNL2, CDK9, SMC6, HMGB3, CSRP1, MSI2, NOP16, SCLY, RPL19, YWHAH, USP9Y, NUDCD3, SNW1, SHC1, STAG2, KAT6A, RBMXL1, KHDC4, REL, MAPK3, TRMT6, AAR2, MORC4, SAR1A, GATAD2A, USP3, MED1, RPS26, MTHFD1, ANAPC1, HSPH1, DDX42, HDGF, RPS17, LSM14A, CTBP1, MOSPD1, CHD9, EVL, INTS6L, PUS7, CSE1L, JMJD6, ADSS1, AARS1, GNL2, ACSL4, ACTN1, RFC2, CAPN1, DHRS7, MCM4, JUND, XRN1, SUGP2, NXF1, CCDC77, HNRNPM, ZNF622, LMNB1, CNBP, TALDO1, SSB, ALMS1, PIK3AP1, DSTN, CBLL1, CNN2, EP400, U2AF2, NOB1, PMVK, NUCKS1, DNA2, ORC3, CHD5, GTF3A, RNF168, UTP23, ZNF839, CABIN1, NHERF1, NECAP2, CHERP, DRG2, CREB1, BRWD1, NOL9, RCSD1, MTA2, CTCF, USP48, NIPBL, CFDP1, ZC3H3, MYH9, RPL12, UTP15, NLE1, FAF1, SGO2, PPIE, GSK3A, RPL23A, TFDP3, SNX32, EHMT1, FKBP15, MORF4L2, SWAP70, THYN1, VPS53, DDX54, RAD23B, NPM1, ST13, STT3A, MLLT1, CEBPZ, RBM25, KPNA4, PROSER1, MACROH2A1, TPM3, GATAD1, AP1M1, YTHDC1, NT5C3B, IMP3, IRF2BP2, PTPA, CPSF4, CWC22, CYP51A1, MIS18BP1, SUPT5H, ESCO2, CRYZ, RPL10A, CSNK2A1, KCTD12, CLK1, NME2, SPEN, UBE2D3, SEC61A1, PCM1, NBAS, NCAPG, STRN, LIG3, PSMC5, YTHDF1, ATXN2L, FANCG, MSMO1, LSG1, ZNF512, PCNA, NAA15, HSPD1, CSTF2, GCN1, CHAMP1, WDR5B, TNPO3, GMPR, GART, HMGB2, ZNF292, DDX20, CHUK, TUBA1A, UBTF, TXNDC5, ACTR3, CHTOP, CACTIN, SENP7, FBXO38, OGA, ZNF654, ATM, GATAD2B, ARFGEF2, RPRD2, CBX5, RPL26L1, LCOR, GBF1, KANSL2, POLE2, SETX, RBBP6, POLR3E, PPME1, ZFX, ZNF280D, BRD3, DCUN1D5, OARD1, ARVCF, RNMT, NDE1, XPC, CDC5L, SLC25A5, SENP1, NKAPL, PTPN11, EIF2S3, SREK1, PRIM1, PRPF38B, RBM27, KMT2A, GCC2, FBXO28, LIMD2, HMMR, OSBP, PTPRC, MSANTD2, SAMHD1, EXOSC10, ACTR6, CUL1, ZRSR2, CHEK2, SPDL1, DDI2, PSPC1, CLIC2, RAB5C, SUMO2, TCF20, MUTYH, MYO1G, BUB1, PSMD11, ADSL, BBX, SYF2, BCL11A, ACBD6, SUPT20H, PCIF1, DIMT1, DHCR7, BAZ2A, PNKP, CPSF6, SMARCD2, LANCL2, ATP6V1C1, SEC13, LASP1, CDC42, DDX59, ANP32B, LTA4H, RAE1, CDC25B, MRGBP, CENPU, SAFB2, CPSF2, PNISR, ZMYM2, GPATCH1, PAF1, TAF15, YLPM1, SMARCA4, RBM17, POM121C, TMEM214, GMNN, YEATS2, UBE2U, NCAPH, TFIP11, TRAF3IP3, DKC1, SASH3, UPF1, TIMELESS, RPA1, ARHGAP15, NSUN2, RFC4, PEBP1, POLR2E, RPS14, CSTF3, ARID1B, MTHFD1L, KIF15, CELF2, IQGAP2, RPL23, ZNF143, MVP, ZPR1, SBDS, THAP12, SUV39H1, TUBA3E, RAMAC, TCP1, ZNF644, BOD1L1, RREB1, AKR1B1, LARP4, COPG2, GOT2, EIF3B, CTPS1, LRRC59, DNAJA2, N4BP1, DUS2, INTS6, SMARCB1, UBE2N, PFDN5, PDCD2, TPM4, RPN1, OSTF1, KDM5B, EFL1, TPD52L2, AKR7A2, EIF3H, IRF8, MARF1, KAT2A, PFKP, DNAJA4, HEATR5B, BRMS1L, CDCA3, PSMD14, UTP11, PGM2, EIF2B1, RABGAP1L, CALR, ZNF687, XPO7, WARS1, ACTR5, RBM3, FANCB, FYTTD1, SSRP1, PSME4, HMBS, KDM3A, ARNT, NSA2, VRK3, SMARCA1, CFAP20, ABCE1, PWP1, SRFBP1, STMN1, POLH, SRSF1, RPL36, IMPDH2, FADD, SRBD1, TRIM24, PHF14, NEDD1, MCOLN2, USP7, HNRNPH3, ARMC6, RRP9, EZH2, XPA, DOK2, TPI1, PTPN1, SRSF7, ZNF217, TUBB2B, CKAP2L, CEP192, MYCBP2, SNAPC4, PRMT3, RNASEH2A, HDGFL2, TUBG1, DNAJC9, RAD21, PLCG2, RCC2, IMP4, TERF2, RNF20, MBIP, ELL, BAZ1B, HSPA4, GPI, OGFOD1, PMM1, PGK2, CASP6, VPS26A, TRIP12, CDK2, DUT, SUN2, UPRT, SAE1, DDX51, RRP15, BTK, MAP2, SH2D2A, RAD51C, USP13, TBK1, VPS36, SMARCE1, CLINT1, MNAT1, NSUN5, CNOT1, KIF5B, HSPA9, UTP3, RAB6A, MED12, MAPK14, CHAF1A, SNRPD1, CAPZA1, BUB3, KPNB1, INTS12, NFATC3, LRIF1, AKAP17A, CRIP1, ACSS2, KIF23, MAD2L1BP, BTAF1, CDC40, PDS5B, CTU2, TPT1, NOP56, VAV3, NUFIP1, IWS1, UBR3, PPP1CA, NTMT1, SEC24D, MED8, SEC16A, GALK1, SRRM2, SRSF6, GTF2B, PAPOLB, AATF, CPSF3, TRMT10A, REXO1, TXNRD3, RPL4, DNAJB1, RPL27A, TLE3, FH, ISY1, SF3B5, SMARCC2, MBD2, NACA, PWP2, SFSWAP, CWC25, NSD2, HNRNPH2, SMARCA2, POLB, FBXO21, ZMYND8, GPKOW, TRIP13, UBE2E1, NKTR, TP53, IGLL1, MOCS3, STMN2, CCDC137, TM9SF3, COPS3, SMC4, DHX36, PHF12, FCF1, NELFCD, XRCC5, BRD8, RUVBL2, ARFGAP3, RBM38, LARP1, SRPK1, PITPNB, PUM1, TADA2A, DDX24, ARPC2, RAP1B, MKI67, EWSR1, EIF4A3, SFPQ, STK26, MED13, ZNF609, WDR82, CCDC6, NUF2, XPO1, ACAD9, MCRS1, BRD1, NCOA5, PPP1R10, CAPN7, STRN3, UTP25, HMGCS1, HCFC2, POLR1F, QKI, TXNDC17, RPL3, COPG1, RPS13, VCP, NUP210L, MDH1, PGD, EEF2, ELP2, TCOF1, BCAR3, CLTC, DHX33, LEO1, UBQLN4, TDG, SUDS3, BCCIP, RARS1, MYL6, SIRT1, NUMA1, LSM14B, EIF2S1, ARHGAP19, CCT2, CDCA7L, EDC4, BZW2, DNAJC13, KAT14, CYP20A1, GLRX3, PARN, CS, RPN2, PDIA3, WWP2, BUD23, MVD, BABAM1, HNRNPK, SLU7, OXCT1, ACP1, SNRNP27, CHD2, BUB1B, IKZF1, CDC73, PELO, ACO1, ANXA11, ZNHIT6, MLH1, SF3B1, TUFM, SLC4A1AP, IPO7, KNL1, TRAM1L1, GRB2, YWHAZ, ATR, PHPT1, PDCD11, ADAT1, ZNF318, CDC6, RPS25, CLUH, TBC1D31, ARL14EP, CDK8, POLA2, ZC3H14, MAD2L1, PPCS, NUDT21, EIF5, ACTR2, DNAJC17, SKP2, DEK, GALK2, PHF21A, SP2, RPSA, MBD3, DDX17, EBF1, PTPN6, BLMH, AP2A2, PREX1, HDX, RCC1, VRK1, HPF1, PRKAR1A, CANX, USP24, YAF2, ZMYM4, STIP1, KIF2C, GNL3, SNX17, AP1B1, AP3D1, TMED10, CDC45, DGKA, CAP1, MAEA, MED16, VCPIP1, RRP7A, SYNE1, PSIP1, TAF4B, FHL3, DHX15, SHMT1, PPWD1, NUDCD1, TAF3, VEZF1, SDAD1, PHF6, KHSRP, CWC27, MYEF2, PSMD2, PBRM1, GCFC2, SMCHD1, PGM3, VAPB, WTAP, TADA2B, HSPBP1, PRDX6, MACROH2A2, PAXIP1, DMAP1
Column: mmc2.xlsx-Table_S1-Gene_names
Caption: proteins at all time points in two biological replicates with strong reproducibility (Figure S1; **Table S1**)  Table S1. List of proteins in ChEP samples with annotations, relevant to Figures 3, 4, 5, 6, and 7

Paper: PMC8823707
